Paper: PMC11415870
Source: Rummagene, which extracts columns of genes from supplementary tables. Genes are given as human symbols even where the study used another organism, and not in the table's order.

Column: mmc1.txt--ME
Genes (91): ADA, ADAR, ADARB1, ADARB2, AGO2, ALKBH1, ALKBH3, ALKBH5, ALKBH8, ALYREF, CBLL1, CYFIP1, DCP2, DCPS, DKC1, DNM1, EIF3A, EIF3D, EIF4A1, EIF4E, EIF4E1B, EIF4E2, EIF4E3, EIF4G3, ELAVL1, ELP1, ELP3, FBL, FBLL1, FMR1, G3BP1, G3BP2, GEMIN5, HNRNPA1, HNRNPA2B1, HNRNPC, IFNG, IGF2BP1, IGF2BP2, IGF2BP3, LARP1, LRPPRC, LSM1, MMP12, MRM1, MRM2, MRM3, NCBP1, NCBP2, NCBP2L, NCBP3, NKAP, NOP2, NSUN2, NSUN3, NSUN4, NSUN5, NSUN6, NSUN7, POLR2A, POLR2B, POLR2C, POLR2D, POLR2E, POLR2F, POLR2G, POLR2H, POLR2I, POLR2J, POLR2K, POLR2L, PRRC2A, PUS1, PUS10, PUS3, PUS7, PUS7L, RAMAC, RBM15, RBM15B, RBMX, RPUSD1, RPUSD2, RPUSD3, RPUSD4, RRP8, SNUPN, VIRMA, YBX1, ZC3H13, ZCCHC4

Column: mmc2.txt--Unnamed_0
Genes (37): B2M, CD274, CD28, CD40, CD40LG, CD80, CD86, CD8A, CTLA4, FGL1, HAVCR2, ICOS, ICOSLG, IFNG, IL12A, IL12B, IL23A, JAK1, JAK2, LAG3, LAMA3, LDHA, LDHB, LDHC, LGALS9, PDCD1, PDCD1LG2, PTPRC, PVR, SIGLEC15, TNFRSF18, TNFRSF4, TNFRSF9, TNFSF18, TNFSF4, TNFSF9, VTCN1

Column: mmc5.txt--ME
Genes (63): ADA, ADAR, ADARB2, AGO2, ALKBH1, ALKBH3, ALKBH5, ALKBH8, ALYREF, CBLL1, CYFIP1, DCP2, DCPS, DNM1, EIF3A, EIF4E, EIF4E2, EIF4E3, EIF4G3, ELP3, FBL, FBLL1, G3BP1, G3BP2, GEMIN5, HNRNPA1, HNRNPC, IFNG, IGF2BP1, IGF2BP2, IGF2BP3, LARP1, LRPPRC, MMP12, MRM1, NCBP1, NCBP2, NKAP, NOP2, NSUN2, NSUN3, NSUN4, NSUN5, NSUN6, POLR2A, POLR2D, POLR2F, POLR2G, POLR2H, POLR2L, PUS1, PUS10, PUS3, PUS7, PUS7L, RBM15, RPUSD1, RPUSD2, RPUSD3, RRP8, YBX1, ZC3H13, ZCCHC4
